Source: Rummagene, which extracts columns of genes from supplementary tables. Genes are given as human symbols even where the study used another organism, and not in the table's order.

Genes (24): ANO1, BHLHE40, C7, CLPTM1L, CNN1, CSRP1, DPP10, F2RL2, KIT, LDHA, MT1X, MT2A, MYH11, MYL9, OGN, PALLD, PLAT, RGS5, SLMAP, SORBS1, SPP1, TM4SF1, TMEM45A, TPM1
Column: ol-17-02-2283.nxml--Gene_symbol
Caption: revealed that lnc-DNAJC6-2 was highly associated with the HIF-1 pathway (Figs. 8 and 9; **Table IX**)  Targets of long non-coding-DNAJC6-2 in the hypoxia-inducible factor-1 pathwayATF3ENO1RPS6KB2SMARCA4HMOX1CEBPBNR3C1MYCLDHAMAXALDOA

Genes (15): BCLAF1, E2F4, E2F6, EBF1, GABPA, KAT2A, MAX, MYC, NRF1, SMARCA4, STAT3, TAF1, TBP, USF1, USF2
Column: ol-17-02-2283.nxml--TF

Genes (11): ALDOA, ATF3, CEBPB, ENO1, HMOX1, LDHA, MAX, MYC, NR3C1, RPS6KB2, SMARCA4
Column: ol-17-02-2283.nxml--Target

Paper: PMC6341907
